Source: Rummagene, which extracts columns of genes from supplementary tables. Genes are given as human symbols even where the study used another organism, and not in the table's order.

Genes (7): ACTB, FKBP5, FBXO32, CCNB1, NDRG1, HMOX1, E2F1
Column: 10620_2017_4794_MOESM1_ESM.docx-0-Gene
Caption: Supplementary material 1 (DOCX 65 kb)

Paper: PMC5694516
